Paper: PMC11865637
Gene lists read by software from the paper's tables and supplementary files (Rummagene). Names were converted to human gene symbols, whatever the organism studied; row order is not kept.

Column: JCSM-16-e13716-s002.docx-2-
Genes (18): RPS24, PSMD1, RPS17, RPS26, RPS16, RPS20, RPS28, FAU, RPS13, RPS27, RPS23, RPS15, RPS18, RPS19, RPS29, RPS25, RPS5, RPS21
